Gene lists read by software from the paper's tables and supplementary files (Rummagene). Names were converted to human gene symbols, whatever the organism studied; row order is not kept.

Genes (8): DGKZ, EEF1A1, ELOA, HMGB1, RPS15A, SPINT1, TNFSF18, ZNF609
Column: 12859_2017_1969_MOESM2_ESM.xls-Sheet1-Unnamed_187
Caption: Table 3. The precision, recall and F-measure of CPL algorithm based on RGFSN are 0.3**2**  PredictedComplex.xls is the prediction results of CPL algorithm based on RGFSN. (XLS 622 kb)

Genes (8): ARFGAP3, COX5B, DPM2, NFYA, PCDH8, RSL24D1, ZMYM2, ZNF764
Column: 12859_2017_1969_MOESM2_ESM.xls-Sheet1-Unnamed_188
Caption: Table 3. The precision, recall and F-measure of CPL algorithm based on RGFSN are 0.3**2**  PredictedComplex.xls is the prediction results of CPL algorithm based on RGFSN. (XLS 622 kb)

Genes (8): CKAP5, IRF2BP2, PHLDB2, SELE, SLC38A3, TGFB2, UBE3C, XAF1
Column: 12859_2017_1969_MOESM2_ESM.xls-Sheet1-Unnamed_189
Caption: Table 3. The precision, recall and F-measure of CPL algorithm based on RGFSN are 0.3**2**  PredictedComplex.xls is the prediction results of CPL algorithm based on RGFSN. (XLS 622 kb)

Genes (8): CD6, DAB2, IGFBP4, MRPS22, ROPN1L, SIGLEC12, SYVN1, TRIT1
Column: 12859_2017_1969_MOESM2_ESM.xls-Sheet1-Unnamed_190
Caption: Table 3. The precision, recall and F-measure of CPL algorithm based on RGFSN are 0.3**2**  PredictedComplex.xls is the prediction results of CPL algorithm based on RGFSN. (XLS 622 kb)

Genes (8): GALT, GNA13, IFI16, INPP5B, NAPG, PRSS8, SPTAN1, ST3GAL3
Column: 12859_2017_1969_MOESM2_ESM.xls-Sheet1-Unnamed_191
Caption: Table 3. The precision, recall and F-measure of CPL algorithm based on RGFSN are 0.3**2**  PredictedComplex.xls is the prediction results of CPL algorithm based on RGFSN. (XLS 622 kb)

Genes (7): ACMSD, BLM, EIF4EBP1, GAL, RALY, TFAM, UBL7
Column: 12859_2017_1969_MOESM2_ESM.xls-Sheet1-Unnamed_192
Caption: Table 3. The precision, recall and F-measure of CPL algorithm based on RGFSN are 0.3**2**  PredictedComplex.xls is the prediction results of CPL algorithm based on RGFSN. (XLS 622 kb)

Genes (7): CEP72, MYOCD, NEK11, SAFB, SNW1, SNX27, STK11
Column: 12859_2017_1969_MOESM2_ESM.xls-Sheet1-Unnamed_193
Caption: Table 3. The precision, recall and F-measure of CPL algorithm based on RGFSN are 0.3**2**  PredictedComplex.xls is the prediction results of CPL algorithm based on RGFSN. (XLS 622 kb)

Genes (7): CDKN2B, FBN1, GAK, ITLN1, TGM2, TRIM62, TUSC3
Column: 12859_2017_1969_MOESM2_ESM.xls-Sheet1-Unnamed_194
Caption: Table 3. The precision, recall and F-measure of CPL algorithm based on RGFSN are 0.3**2**  PredictedComplex.xls is the prediction results of CPL algorithm based on RGFSN. (XLS 622 kb)

Genes (7): ABCB4, COPS7A, MAEA, MUS81, PNO1, SH2D3A, TIAM1
Column: 12859_2017_1969_MOESM2_ESM.xls-Sheet1-Unnamed_195
Caption: Table 3. The precision, recall and F-measure of CPL algorithm based on RGFSN are 0.3**2**  PredictedComplex.xls is the prediction results of CPL algorithm based on RGFSN. (XLS 622 kb)

Genes (7): CA6, CDKN1C, LARS1, NEDD8, PUM1, RGS18, SLC6A2
Column: 12859_2017_1969_MOESM2_ESM.xls-Sheet1-Unnamed_196
Caption: Table 3. The precision, recall and F-measure of CPL algorithm based on RGFSN are 0.3**2**  PredictedComplex.xls is the prediction results of CPL algorithm based on RGFSN. (XLS 622 kb)

Genes (7): COPS7B, GPSM2, HMGCR, PLK4, RGN, SLC35E1, SMC2
Column: 12859_2017_1969_MOESM2_ESM.xls-Sheet1-Unnamed_197
Caption: Table 3. The precision, recall and F-measure of CPL algorithm based on RGFSN are 0.3**2**  PredictedComplex.xls is the prediction results of CPL algorithm based on RGFSN. (XLS 622 kb)

Genes (7): DDB2, ERCC2, GTF2F1, RGS14, RRM2B, SLC4A2, ZNF580
Column: 12859_2017_1969_MOESM2_ESM.xls-Sheet1-Unnamed_198
Caption: Table 3. The precision, recall and F-measure of CPL algorithm based on RGFSN are 0.3**2**  PredictedComplex.xls is the prediction results of CPL algorithm based on RGFSN. (XLS 622 kb)

Genes (7): CCNG1, GPI, MCC, PRKACA, PRKAR1A, WNT3A, ZBTB7A
Column: 12859_2017_1969_MOESM2_ESM.xls-Sheet1-Unnamed_199
Caption: Table 3. The precision, recall and F-measure of CPL algorithm based on RGFSN are 0.3**2**  PredictedComplex.xls is the prediction results of CPL algorithm based on RGFSN. (XLS 622 kb)

Genes (7): CLPB, DERL3, FBXO21, HBZ, RFX1, SCLT1, UBB
Column: 12859_2017_1969_MOESM2_ESM.xls-Sheet1-Unnamed_200
Caption: Table 3. The precision, recall and F-measure of CPL algorithm based on RGFSN are 0.3**2**  PredictedComplex.xls is the prediction results of CPL algorithm based on RGFSN. (XLS 622 kb)

Genes (7): ANXA13, CNGB1, MORN2, PTMS, RRAGB, SCAMP5, SPTBN1
Column: 12859_2017_1969_MOESM2_ESM.xls-Sheet1-Unnamed_201
Caption: Table 3. The precision, recall and F-measure of CPL algorithm based on RGFSN are 0.3**2**  PredictedComplex.xls is the prediction results of CPL algorithm based on RGFSN. (XLS 622 kb)

Genes (7): ATPAF1, JAK3, MATK, RBX1, RHBDL2, SLC12A2, TLR6
Column: 12859_2017_1969_MOESM2_ESM.xls-Sheet1-Unnamed_202
Caption: Table 3. The precision, recall and F-measure of CPL algorithm based on RGFSN are 0.3**2**  PredictedComplex.xls is the prediction results of CPL algorithm based on RGFSN. (XLS 622 kb)

Genes (7): CXCL11, FAF1, FKBP5, KIF18A, MS4A7, RSF1, TIMP1
Column: 12859_2017_1969_MOESM2_ESM.xls-Sheet1-Unnamed_203
Caption: Table 3. The precision, recall and F-measure of CPL algorithm based on RGFSN are 0.3**2**  PredictedComplex.xls is the prediction results of CPL algorithm based on RGFSN. (XLS 622 kb)

Genes (7): DPYSL4, E2F4, EIF3G, ETHE1, SATB2, TBL1X, VIPR1
Column: 12859_2017_1969_MOESM2_ESM.xls-Sheet1-Unnamed_204
Caption: Table 3. The precision, recall and F-measure of CPL algorithm based on RGFSN are 0.3**2**  PredictedComplex.xls is the prediction results of CPL algorithm based on RGFSN. (XLS 622 kb)

Genes (6): CYP11B1, EGLN1, MMRN1, SIRT7, SMARCB1, SPARCL1
Column: 12859_2017_1969_MOESM2_ESM.xls-Sheet1-Unnamed_205
Caption: Table 3. The precision, recall and F-measure of CPL algorithm based on RGFSN are 0.3**2**  PredictedComplex.xls is the prediction results of CPL algorithm based on RGFSN. (XLS 622 kb)

Genes (6): COX5B, E2F6, ELK4, FA2H, PAIP2B, PPP1R13L
Column: 12859_2017_1969_MOESM2_ESM.xls-Sheet1-Unnamed_206
Caption: Table 3. The precision, recall and F-measure of CPL algorithm based on RGFSN are 0.3**2**  PredictedComplex.xls is the prediction results of CPL algorithm based on RGFSN. (XLS 622 kb)

Genes (6): AMPD1, CEBPZ, HEXA, HLA-A, PRKRA, RELL1
Column: 12859_2017_1969_MOESM2_ESM.xls-Sheet1-Unnamed_207
Caption: Table 3. The precision, recall and F-measure of CPL algorithm based on RGFSN are 0.3**2**  PredictedComplex.xls is the prediction results of CPL algorithm based on RGFSN. (XLS 622 kb)

Genes (6): AVIL, HEXB, PPIL4, SIX2, SLBP, TGFB2
Column: 12859_2017_1969_MOESM2_ESM.xls-Sheet1-Unnamed_208
Caption: Table 3. The precision, recall and F-measure of CPL algorithm based on RGFSN are 0.3**2**  PredictedComplex.xls is the prediction results of CPL algorithm based on RGFSN. (XLS 622 kb)

Genes (6): CDC25B, CTCF, EIF3J, EIF4EBP3, SNX24, TOPBP1
Column: 12859_2017_1969_MOESM2_ESM.xls-Sheet1-Unnamed_209
Caption: Table 3. The precision, recall and F-measure of CPL algorithm based on RGFSN are 0.3**2**  PredictedComplex.xls is the prediction results of CPL algorithm based on RGFSN. (XLS 622 kb)

Genes (6): DYSF, ELL3, GPI, MAX, NFATC3, PLXND1
Column: 12859_2017_1969_MOESM2_ESM.xls-Sheet1-Unnamed_210
Caption: Table 3. The precision, recall and F-measure of CPL algorithm based on RGFSN are 0.3**2**  PredictedComplex.xls is the prediction results of CPL algorithm based on RGFSN. (XLS 622 kb)

Genes (6): CCHCR1, NTSR2, SP4, ST3GAL4, STK38L, VPS36
Column: 12859_2017_1969_MOESM2_ESM.xls-Sheet1-Unnamed_211
Caption: Table 3. The precision, recall and F-measure of CPL algorithm based on RGFSN are 0.3**2**  PredictedComplex.xls is the prediction results of CPL algorithm based on RGFSN. (XLS 622 kb)

Genes (6): ANXA13, ARHGDIA, CEBPB, NDEL1, PDE4A, RANBP9
Column: 12859_2017_1969_MOESM2_ESM.xls-Sheet1-Unnamed_212
Caption: Table 3. The precision, recall and F-measure of CPL algorithm based on RGFSN are 0.3**2**  PredictedComplex.xls is the prediction results of CPL algorithm based on RGFSN. (XLS 622 kb)

Genes (6): CDKL1, CEBPG, MAPKAP1, MS4A1, PHACTR1, PPP1R13B
Column: 12859_2017_1969_MOESM2_ESM.xls-Sheet1-Unnamed_213
Caption: Table 3. The precision, recall and F-measure of CPL algorithm based on RGFSN are 0.3**2**  PredictedComplex.xls is the prediction results of CPL algorithm based on RGFSN. (XLS 622 kb)

Genes (6): ACTR1B, CBL, IRF3, MYO1C, PUM1, SLC25A34
Column: 12859_2017_1969_MOESM2_ESM.xls-Sheet1-Unnamed_214
Caption: Table 3. The precision, recall and F-measure of CPL algorithm based on RGFSN are 0.3**2**  PredictedComplex.xls is the prediction results of CPL algorithm based on RGFSN. (XLS 622 kb)

Genes (6): APAF1, C4BPA, FIBP, ROBO4, SMARCE1, TPR
Column: 12859_2017_1969_MOESM2_ESM.xls-Sheet1-Unnamed_215
Caption: Table 3. The precision, recall and F-measure of CPL algorithm based on RGFSN are 0.3**2**  PredictedComplex.xls is the prediction results of CPL algorithm based on RGFSN. (XLS 622 kb)

Genes (5): ARRB2, HTT, PRPH2, RHOG, RRAS
Column: 12859_2017_1969_MOESM2_ESM.xls-Sheet1-Unnamed_216
Caption: Table 3. The precision, recall and F-measure of CPL algorithm based on RGFSN are 0.3**2**  PredictedComplex.xls is the prediction results of CPL algorithm based on RGFSN. (XLS 622 kb)

Genes (5): AKR7A3, DOCK9, PDCD6IP, PSMD8, ZBED1
Column: 12859_2017_1969_MOESM2_ESM.xls-Sheet1-Unnamed_217
Caption: Table 3. The precision, recall and F-measure of CPL algorithm based on RGFSN are 0.3**2**  PredictedComplex.xls is the prediction results of CPL algorithm based on RGFSN. (XLS 622 kb)

Genes (5): ANO8, ARID3A, DSC3, LGI1, PHKA2
Column: 12859_2017_1969_MOESM2_ESM.xls-Sheet1-Unnamed_218
Caption: Table 3. The precision, recall and F-measure of CPL algorithm based on RGFSN are 0.3**2**  PredictedComplex.xls is the prediction results of CPL algorithm based on RGFSN. (XLS 622 kb)

Genes (5): ANKZF1, BRCA2, CAV1, EPOR, PPP2R1A
Column: 12859_2017_1969_MOESM2_ESM.xls-Sheet1-Unnamed_219
Caption: Table 3. The precision, recall and F-measure of CPL algorithm based on RGFSN are 0.3**2**  PredictedComplex.xls is the prediction results of CPL algorithm based on RGFSN. (XLS 622 kb)

Genes (5): EID3, NR4A1, RAX, RNF32, STAT5A
Column: 12859_2017_1969_MOESM2_ESM.xls-Sheet1-Unnamed_220
Caption: Table 3. The precision, recall and F-measure of CPL algorithm based on RGFSN are 0.3**2**  PredictedComplex.xls is the prediction results of CPL algorithm based on RGFSN. (XLS 622 kb)

Genes (5): BEND2, EFCAB6, GSC, SSB, STAT5B
Column: 12859_2017_1969_MOESM2_ESM.xls-Sheet1-Unnamed_221
Caption: Table 3. The precision, recall and F-measure of CPL algorithm based on RGFSN are 0.3**2**  PredictedComplex.xls is the prediction results of CPL algorithm based on RGFSN. (XLS 622 kb)

Genes (5): ATF6, AURKA, BLM, KTN1, PLXNB2
Column: 12859_2017_1969_MOESM2_ESM.xls-Sheet1-Unnamed_222
Caption: Table 3. The precision, recall and F-measure of CPL algorithm based on RGFSN are 0.3**2**  PredictedComplex.xls is the prediction results of CPL algorithm based on RGFSN. (XLS 622 kb)

Genes (5): BEND7, CCDC14, DYNLT1, IFT54, MEGF11
Column: 12859_2017_1969_MOESM2_ESM.xls-Sheet1-Unnamed_223
Caption: Table 3. The precision, recall and F-measure of CPL algorithm based on RGFSN are 0.3**2**  PredictedComplex.xls is the prediction results of CPL algorithm based on RGFSN. (XLS 622 kb)

Genes (5): PLK3, PRPF3, QTGAL, TFEB, TPD52
Column: 12859_2017_1969_MOESM2_ESM.xls-Sheet1-Unnamed_224
Caption: Table 3. The precision, recall and F-measure of CPL algorithm based on RGFSN are 0.3**2**  PredictedComplex.xls is the prediction results of CPL algorithm based on RGFSN. (XLS 622 kb)

Genes (5): ATF3, NR0B1, PRKX, SRPRB, TIMP1
Column: 12859_2017_1969_MOESM2_ESM.xls-Sheet1-Unnamed_225
Caption: Table 3. The precision, recall and F-measure of CPL algorithm based on RGFSN are 0.3**2**  PredictedComplex.xls is the prediction results of CPL algorithm based on RGFSN. (XLS 622 kb)

Genes (5): DAZAP1, GLDC, HDAC2, NRIP2, PKIA
Column: 12859_2017_1969_MOESM2_ESM.xls-Sheet1-Unnamed_226
Caption: Table 3. The precision, recall and F-measure of CPL algorithm based on RGFSN are 0.3**2**  PredictedComplex.xls is the prediction results of CPL algorithm based on RGFSN. (XLS 622 kb)

Genes (5): CD47, CD84, NXN, PDXDC1, SIX6
Column: 12859_2017_1969_MOESM2_ESM.xls-Sheet1-Unnamed_227
Caption: Table 3. The precision, recall and F-measure of CPL algorithm based on RGFSN are 0.3**2**  PredictedComplex.xls is the prediction results of CPL algorithm based on RGFSN. (XLS 622 kb)

Genes (5): AAGAB, EIF4G2, FLG, GMIP, TRAT1
Column: 12859_2017_1969_MOESM2_ESM.xls-Sheet1-Unnamed_228
Caption: Table 3. The precision, recall and F-measure of CPL algorithm based on RGFSN are 0.3**2**  PredictedComplex.xls is the prediction results of CPL algorithm based on RGFSN. (XLS 622 kb)

Genes (5): APOM, BLOC1S1, BPI, SMARCC2, STK3
Column: 12859_2017_1969_MOESM2_ESM.xls-Sheet1-Unnamed_229
Caption: Table 3. The precision, recall and F-measure of CPL algorithm based on RGFSN are 0.3**2**  PredictedComplex.xls is the prediction results of CPL algorithm based on RGFSN. (XLS 622 kb)

Genes (5): FTL, PDCD5, PPIL3, SNRNP200, TNKS2
Column: 12859_2017_1969_MOESM2_ESM.xls-Sheet1-Unnamed_230
Caption: Table 3. The precision, recall and F-measure of CPL algorithm based on RGFSN are 0.3**2**  PredictedComplex.xls is the prediction results of CPL algorithm based on RGFSN. (XLS 622 kb)

Genes (5): ANGPTL1, BCR, DDIT4, HIPK2, LRATD2
Column: 12859_2017_1969_MOESM2_ESM.xls-Sheet1-Unnamed_231
Caption: Table 3. The precision, recall and F-measure of CPL algorithm based on RGFSN are 0.3**2**  PredictedComplex.xls is the prediction results of CPL algorithm based on RGFSN. (XLS 622 kb)

Genes (5): ASB9, CA4, DNAJB4, KRT13, SCARB2
Column: 12859_2017_1969_MOESM2_ESM.xls-Sheet1-Unnamed_232
Caption: Table 3. The precision, recall and F-measure of CPL algorithm based on RGFSN are 0.3**2**  PredictedComplex.xls is the prediction results of CPL algorithm based on RGFSN. (XLS 622 kb)

Genes (5): DCTN5, MAPRE2, NHERF4, PTHLH, RPL10A
Column: 12859_2017_1969_MOESM2_ESM.xls-Sheet1-Unnamed_233
Caption: Table 3. The precision, recall and F-measure of CPL algorithm based on RGFSN are 0.3**2**  PredictedComplex.xls is the prediction results of CPL algorithm based on RGFSN. (XLS 622 kb)

Genes (5): AXIN2, IGSF5, PRPH, RAD9A, UCHL3
Column: 12859_2017_1969_MOESM2_ESM.xls-Sheet1-Unnamed_234
Caption: Table 3. The precision, recall and F-measure of CPL algorithm based on RGFSN are 0.3**2**  PredictedComplex.xls is the prediction results of CPL algorithm based on RGFSN. (XLS 622 kb)

Genes (5): CDK17, DCTN4, FAIM2, PA2G4, SLC30A9
Column: 12859_2017_1969_MOESM2_ESM.xls-Sheet1-Unnamed_235
Caption: Table 3. The precision, recall and F-measure of CPL algorithm based on RGFSN are 0.3**2**  PredictedComplex.xls is the prediction results of CPL algorithm based on RGFSN. (XLS 622 kb)

Genes (5): AXIN1, CHRAC1, GLIS3, PTGES2, SYCP3
Column: 12859_2017_1969_MOESM2_ESM.xls-Sheet1-Unnamed_236
Caption: Table 3. The precision, recall and F-measure of CPL algorithm based on RGFSN are 0.3**2**  PredictedComplex.xls is the prediction results of CPL algorithm based on RGFSN. (XLS 622 kb)

Genes (5): CSTPP1, FGD4, HES5, HSPB8, SAMM50
Column: 12859_2017_1969_MOESM2_ESM.xls-Sheet1-Unnamed_237
Caption: Table 3. The precision, recall and F-measure of CPL algorithm based on RGFSN are 0.3**2**  PredictedComplex.xls is the prediction results of CPL algorithm based on RGFSN. (XLS 622 kb)

Genes (5): CAMK2G, CDC14B, KRT15, MFAP2, TRAF3
Column: 12859_2017_1969_MOESM2_ESM.xls-Sheet1-Unnamed_238
Caption: Table 3. The precision, recall and F-measure of CPL algorithm based on RGFSN are 0.3**2**  PredictedComplex.xls is the prediction results of CPL algorithm based on RGFSN. (XLS 622 kb)

Genes (5): HSPB3, MUC1, PEX26, PEX6, TSHB
Column: 12859_2017_1969_MOESM2_ESM.xls-Sheet1-Unnamed_239
Caption: Table 3. The precision, recall and F-measure of CPL algorithm based on RGFSN are 0.3**2**  PredictedComplex.xls is the prediction results of CPL algorithm based on RGFSN. (XLS 622 kb)

Genes (5): CKAP2, CTCF, EMP3, PDE4DIP, TKTL2
Column: 12859_2017_1969_MOESM2_ESM.xls-Sheet1-Unnamed_240
Caption: Table 3. The precision, recall and F-measure of CPL algorithm based on RGFSN are 0.3**2**  PredictedComplex.xls is the prediction results of CPL algorithm based on RGFSN. (XLS 622 kb)

Genes (5): FUBP1, KIR3DL2, NFE2, PIAS1, ROPN1L
Column: 12859_2017_1969_MOESM2_ESM.xls-Sheet1-Unnamed_241
Caption: Table 3. The precision, recall and F-measure of CPL algorithm based on RGFSN are 0.3**2**  PredictedComplex.xls is the prediction results of CPL algorithm based on RGFSN. (XLS 622 kb)

Genes (5): ACR, CDH6, CEP97, PAK5, VAV3
Column: 12859_2017_1969_MOESM2_ESM.xls-Sheet1-Unnamed_242
Caption: Table 3. The precision, recall and F-measure of CPL algorithm based on RGFSN are 0.3**2**  PredictedComplex.xls is the prediction results of CPL algorithm based on RGFSN. (XLS 622 kb)

Genes (5): CPNE4, GPN1, PSMF1, TK1, TRIM2
Column: 12859_2017_1969_MOESM2_ESM.xls-Sheet1-Unnamed_243
Caption: Table 3. The precision, recall and F-measure of CPL algorithm based on RGFSN are 0.3**2**  PredictedComplex.xls is the prediction results of CPL algorithm based on RGFSN. (XLS 622 kb)

Genes (5): C3AR1, CKAP5, EPHB2, NDE1, RPA2
Column: 12859_2017_1969_MOESM2_ESM.xls-Sheet1-Unnamed_244
Caption: Table 3. The precision, recall and F-measure of CPL algorithm based on RGFSN are 0.3**2**  PredictedComplex.xls is the prediction results of CPL algorithm based on RGFSN. (XLS 622 kb)

Genes (5): ANG, C1QTNF5, CALU, COPZ1, TSR2
Column: 12859_2017_1969_MOESM2_ESM.xls-Sheet1-Unnamed_245
Caption: Table 3. The precision, recall and F-measure of CPL algorithm based on RGFSN are 0.3**2**  PredictedComplex.xls is the prediction results of CPL algorithm based on RGFSN. (XLS 622 kb)

Genes (5): ITPRIP, LRRCC1, RGS12, TAL2, WDR5
Column: 12859_2017_1969_MOESM2_ESM.xls-Sheet1-Unnamed_246
Caption: Table 3. The precision, recall and F-measure of CPL algorithm based on RGFSN are 0.3**2**  PredictedComplex.xls is the prediction results of CPL algorithm based on RGFSN. (XLS 622 kb)

Genes (5): CAMKV, KCNB1, MAPKAPK2, REN, ZFYVE16
Column: 12859_2017_1969_MOESM2_ESM.xls-Sheet1-Unnamed_247
Caption: Table 3. The precision, recall and F-measure of CPL algorithm based on RGFSN are 0.3**2**  PredictedComplex.xls is the prediction results of CPL algorithm based on RGFSN. (XLS 622 kb)

Genes (5): CCL5, PLAGL1, PSMC3IP, RASGRP2, SPTBN4
Column: 12859_2017_1969_MOESM2_ESM.xls-Sheet1-Unnamed_248
Caption: Table 3. The precision, recall and F-measure of CPL algorithm based on RGFSN are 0.3**2**  PredictedComplex.xls is the prediction results of CPL algorithm based on RGFSN. (XLS 622 kb)

Genes (5): CDK5RAP2, EHD3, MEA1, OAZ2, VRK1
Column: 12859_2017_1969_MOESM2_ESM.xls-Sheet1-Unnamed_249
Caption: Table 3. The precision, recall and F-measure of CPL algorithm based on RGFSN are 0.3**2**  PredictedComplex.xls is the prediction results of CPL algorithm based on RGFSN. (XLS 622 kb)

Genes (5): BMERB1, CCDC106, STX12, TERF2, TNFRSF13C
Column: 12859_2017_1969_MOESM2_ESM.xls-Sheet1-Unnamed_250
Caption: Table 3. The precision, recall and F-measure of CPL algorithm based on RGFSN are 0.3**2**  PredictedComplex.xls is the prediction results of CPL algorithm based on RGFSN. (XLS 622 kb)

Genes (5): B3GNT4, BRCA2, COL4A3, MAPKBP1, STX18
Column: 12859_2017_1969_MOESM2_ESM.xls-Sheet1-Unnamed_251
Caption: Table 3. The precision, recall and F-measure of CPL algorithm based on RGFSN are 0.3**2**  PredictedComplex.xls is the prediction results of CPL algorithm based on RGFSN. (XLS 622 kb)

Genes (5): ATAD2, KDM5B, NUP153, OTUD7B, PDILT
Column: 12859_2017_1969_MOESM2_ESM.xls-Sheet1-Unnamed_252
Caption: Table 3. The precision, recall and F-measure of CPL algorithm based on RGFSN are 0.3**2**  PredictedComplex.xls is the prediction results of CPL algorithm based on RGFSN. (XLS 622 kb)

Genes (5): ADAM33, FBXO5, NDUFS1, REX1BD, TOMM40
Column: 12859_2017_1969_MOESM2_ESM.xls-Sheet1-Unnamed_253
Caption: Table 3. The precision, recall and F-measure of CPL algorithm based on RGFSN are 0.3**2**  PredictedComplex.xls is the prediction results of CPL algorithm based on RGFSN. (XLS 622 kb)

Genes (5): C11orf68, MNS1, PEX11A, S100Z, ZCCHC8
Column: 12859_2017_1969_MOESM2_ESM.xls-Sheet1-Unnamed_254
Caption: Table 3. The precision, recall and F-measure of CPL algorithm based on RGFSN are 0.3**2**  PredictedComplex.xls is the prediction results of CPL algorithm based on RGFSN. (XLS 622 kb)

Genes (5): ANGPTL1, EBAG9, HAP1, PDE6G, PNOC
Column: 12859_2017_1969_MOESM2_ESM.xls-Sheet1-Unnamed_255
Caption: Table 3. The precision, recall and F-measure of CPL algorithm based on RGFSN are 0.3**2**  PredictedComplex.xls is the prediction results of CPL algorithm based on RGFSN. (XLS 622 kb)

Paper: PMC5751769 (part 10 of 10)
